Paper: PMC10565876 (part 8 of 21)
Gene lists read by software from the paper's tables and supplementary files (Rummagene). Names were converted to human gene symbols, whatever the organism studied; row order is not kept.

Column: mmc5.xlsx-FBXW5-Prey
Caption: Supplemental Table S5
Genes (783): AAK1, AARS1, ABCA12, ABCF3, ABHD14B, ACACA, ACACB, ACADM, ACOT1, ACTA1, ACTN1, ADAR, AGFG1, AHCYL1, AHNAK, AHNAK2, AHSA1, AIP, AKAP1, AKAP12, ALDH3A2, ALDH7A1, ALDOA, ALMS1, ANAPC1, ANKHD1, ANKHD1-EIF4EBP3, ANKRD17, ANKRD40, ANXA1, ANXA2, AP3D1, APC, ARF3, ARFGAP1, ARFGEF2, ARG1, ARHGAP1, ARHGAP21, ARHGEF10, ARHGEF17, ARID1A, ARPC4, ARPIN, ASNS, ASPSCR1, ATG2B, ATP5F1A, ATP6V1A, ATP9B, ATXN2, ATXN2L, BAG3, BCAS3, BCL2L2, BCL9, BLM, BOLA2, BRAP, BSN, BUB1B, CACNA1A, CACNA1D, CACYBP, CAD, CALD1, CALM2, CAMK2G, CAMSAP1, CAP1, CAPZA1, CAPZB, CASP14, CASP4, CAST, CATSPERD, CBL, CCDC25, CCDC43, CCDC50, CCDC85C, CCT2, CCT4, CCT5, CCT6A, CCT8, CCZ1, CD2AP, CDA, CDC25B, CDC37, CDV3, CEP120, CEP170, CEP43, CEP97, CFL1, CHD4, CHMP2B, CHMP5, CHORDC1, CIAPIN1, CIP2A, CKAP5, CKS1B, CLASP2, CLIC1, CLINT1, CLMN, CLTC, CLUH, CNDP2, CNN2, CNN3, CNOT1, CNOT12, CNTLN, CNTNAP2, COMMD8, COPB1, COPG2, COPS7A, COPZ1, CORO1B, CORO1C, CPNE3, CPSF3, CRACD, CRK, CRKL, CRYBG2, CRYBG3, CSDE1, CSRP1, CSRP2, CSTB, CSTF2, CSTF2T, CTNNB1, CTNND1, CTPS1, CTSB, CTTN, CYLD, DBN1, DBNL, DCD, DCP1A, DCP1B, DCTN1, DDR1, DDX19A, DDX27, DDX39A, DDX3X, DDX5, DENND4C, DHRS2, DHX15, DHX29, DHX34, DHX9, DIAPH1, DICER1, DLG2, DLG5, DLGAP5, DMD, DNAJB1, DNAJC13, DNAJC2, DNAJC7, DNM1L, DNMBP, DNMT1, DOCK7, DOK1, DPYSL2, DPYSL3, DPYSL4, DSC1, DSG1, DSP, DST, DUT, DVL2, DVL3, DYNC1H1, DYNC1I2, DYNC1LI1, ECT2L, EDC4, EDF1, EEF1A1, EEF1A2, EEF1B2, EEF1D, EEF1G, EEF2, EFHD2, EHBP1, EHBP1L1, EIF2A, EIF2B2, EIF2S1, EIF3B, EIF3G, EIF4A1, EIF4B, EIF4E, EIF4ENIF1, EIF4G2, EIF4H, EIF5, EIF5A, EIF5B, ELAC2, ELF1, ELP4, EMC2, EMD, EMSY, ENAH, ENO1, ENTREP1, EPB41, EPHB2, EPRS1, EPS15L1, EPS8L2, ERBIN, ERC1, ERC2, ERCC6L, ESYT1, ETF1, EZR, FABP5, FAM107B, FAM114A1, FAM114A2, FAM120A, FAM161B, FAM171B, FAM50A, FAM91A1, FASN, FBXW5, FEN1, FHL1, FHOD1, FKBP4, FLNA, FLNB, FLNC, FN3KRP, FOXK1, FRMD5, FSCN1, FUBP1, FUBP3, FUS, FXR1, FXR2, G3BP1, G6PD, GAN, GAPDH, GART, GATAD2A, GCN1, GEMIN5, GGA3, GIGYF1, GIGYF2, GLMN, GLRX, GMPS, GNL2, GNPDA1, GOLGA6L2, GPN1, GPRC5B, GPRIN1, GSDME, GSPT1, GTF2A1, H1-0, H1-10, H1-2, H1-4, H2AC11, H2BC18, H3-4, H4C1, HAUS6, HBS1L, HCFC1, HDLBP, HELZ, HELZ2, HGS, HINT1, HIVEP1, HIVEP2, HK1, HLCS, HNRNPA1, HNRNPC, HNRNPD, HNRNPF, HNRNPH1, HNRNPH3, HNRNPK, HNRNPL, HNRNPM, HNRNPU, HS1BP3, HSP90AA1, HSP90AB1, HSPA1A, HSPA4, HSPA5, HSPA8, HSPB1, HSPD1, HSPH1, HUWE1, IFIT3, IFIT5, IFT74, IGBP1, IGF2BP2, INPP5F, INPPL1, IPO7, ISG15, IST1, ITPRID2, JMJD1C, JPT1, JUP, KALRN, KEAP1, KHDRBS1, KIAA1217, KIAA1671, KIF11, KIF13B, KIF5B, KLC1, KLF2, KNL1, KNTC1, KPRP, KRABD2, KRI1, KRT18, LARP1, LARS1, LASP1, LCP1, LDHA, LDHB, LGALS1, LIMA1, LIMCH1, LIMD1, LMNA, LPP, LRBA, LRPPRC, LRTM3, LSM14B, LUC7L3, LUZP1, LZIC, MACF1, MAD2L2, MAGEA4, MAGED2, MAOB, MAP1B, MAP3K20, MAP4, MAPT, MATR3, MB21D2, MCCC1, MCCC2, MCM3, MCM5, MCM6, MICAL3, MIS18A, MISP, MPRIP, MRE11, MRTFB, MSH2, MSH6, MSN, MSRB3, MTHFD1, MTHFD1L, MTR, MYH14, MYH6, MYH9, MYO18A, MYO6, MYO9B, N4BP1, N4BP2, NAA35, NACA, NANP, NAP1L1, NAP1L4, NASP, NAV1, NCAPG, NCAPH2, NCK1, NCKAP5L, NCOA7, NCOR2, NEK9, NES, NFAT5, NFATC1, NFKB1, NFKB2, NFKBIE, NMT1, NNMT, NOB1, NONO, NOXA1, NPEPPS, NPM1, NRBF2, NSF, NSFL1C, NT5C2, NUDC, NUDCD2, NUDCD3, NUDT5, NUMB, NUMBL, NUP214, NYNRIN, OBSCN, OGA, OR11H4, PA2G4, PABPC1, PABPC4, PAGE2, PAICS, PAIP1, PAK2, PALLD, PALM2AKAP2, PAPOLB, PARD3, PATL1, PBK, PC, PCBP1, PCBP2, PCCA, PCCB, PCM1, PCMT1, PCNA, PCNP, PDAP1, PDCD5, PDCD6IP, PDIA6, PDLIM4, PDLIM5, PDLIM7, PEA15, PEAK1, PES1, PEX5, PFDN2, PFDN5, PFDN6, PFKFB2, PFKL, PGAM1, PGRMC2, PHACTR4, PHF3, PHGDH, PHLDB1, PIH1D1, PINX1, PKM, PLEC, PLEKHA5, PLEKHG3, PLIN3, PLS3, PMS2, POGK, POGZ, PPFIBP1, PPIA, PPID, PPME1, PPP1R12A, PPP1R13L, PPP2R2A, PPP4R1, PPP5C, PRDX1, PRDX2, PRDX3, PRDX6, PRKDC, PRMT7, PRPSAP2, PRRC2A, PRRC2B, PRRC2C, PSMD1, PSMD2, PSMD4, PSMD8, PSME2, PTBP1, PTPN11, PTPN12, PTPN23, PUM1, R3HDM1, RAB11FIP5, RABGAP1, RACGAP1, RAI14, RAN, RANBP2, RANBP3, RANGAP1, RAPGEF6, RAPH1, RARS1, RBM39, RBMS2, RBMX, RCC2, RECQL, RIC8A, RIPK1, RNF19A, RNF214, ROCK1, ROCK2, RP9, RPAP3, RPL10, RPL11, RPL13, RPL14, RPL15, RPL17, RPL18, RPL18A, RPL23, RPL27, RPL27A, RPL29, RPL3, RPL31, RPL4, RPL6, RPL7A, RPL8, RPRD2, RPS15A, RPS2, RPS23, RPS24, RPS27, RPS3A, RPS6KA1, RPS8, RSF1, RTCB, RTN4, RUVBL1, RUVBL2, S100A11, S100A7, SAP30BP, SEC16A, SERBP1, SERPINB12, SF1, SF3B1, SF3B2, SFPQ, SH3BP5L, SH3GL1, SH3PXD2B, SH3RF1, SHC1, SKA3, SKP1, SLC25A3, SLC25A5, SLC6A11, SLK, SMAP1, SMAP2, SMARCAD1, SMARCC2, SMCR8, SMG7, SNAP29, SNRPA1, SNRPD1, SNX1, SNX2, SNX5, SPAG1, SRP68, SRSF11, SSH3, ST13, STAB1, STAG1, STAG2, STAM, STAM2, STAT1, STAT2, STAT3, STAU1, STIP1, STK38, STMN1, STRAP, SUB1, SUGP1, SUGP2, SUGT1, SUSD1, SWAP70, SYNCRIP, SYNE1, SYNJ2, SYNPO, TACC3, TAF7, TAGLN2, TANC1, TANGO6, TARDBP, TASOR, TBC1D15, TBC1D2B, TBC1D5, TBC1D8, TCP1, TDP2, TFCP2, TFE3, THOC2, THOC6, THRAP3, TIPRL, TJP1, TK1, TLN1, TMSB4X, TNRC6A, TNRC6B, TNS3, TOMM34, TOX4, TP53BP2, TPM3, TPR, TRIM25, TRIM56, TRIO, TRIP6, TRMT5, TTC1, TTC28, TTC4, TTC9C, TTF2, TTI1, TUBA1B, TUBA1C, TUBA3E, TUBB, TUBB2B, TUBB3, TUBB6, TUFM, TWF1, TWF2, TXN, TXNDC12, TXNDC5, TXNDC9, TXNL1, TXNRD1, U2AF2, UBA1, UBAP2, UBAP2L, UBC, UBE2L6, UBE2M, UBE2O, UBFD1, UBR4, UFD1, UNC45A, UQCRC1, URI1, USO1, USP10, USP14, USP15, USP24, USP28, USP5, USP54, UTRN, VARS1, VBP1, VCPIP1, VDAC2, VIM, VPS13C, WARS1, WASHC2C, WASHC4, WBP11, WDR33, WIPI1, WIPI2, WIZ, WNK1, WWOX, XIRP1, XPO5, XRN1, YARS1, YKT6, YTHDF1, YTHDF2, YWHAB, YWHAE, ZBTB21, ZBTB33, ZC3H4, ZC3H7A, ZC3HAV1, ZC3HAV1L, ZDBF2, ZFP91, ZFR, ZGRF1, ZHX3, ZMYM2, ZMYM4, ZNF114, ZNF185, ZNF532, ZNF638, ZNF844, ZYX

Column: mmc5.xlsx-FBXW5-PreyGene
Caption: Supplemental Table S5
Genes (782): AAK1, AARS1, ABCA12, ABCF3, ABHD14B, ACACA, ACACB, ACADM, ACOT1, ACTA1, ACTN1, ADAR, AGFG1, AHCYL1, AHNAK, AHNAK2, AHSA1, AIP, AKAP1, AKAP12, ALDH3A2, ALDH7A1, ALDOA, ALMS1, ANAPC1, ANKHD1, ANKRD17, ANKRD40, ANXA1, ANXA2, AP3D1, APC, ARF3, ARFGAP1, ARFGEF2, ARG1, ARHGAP1, ARHGAP21, ARHGEF10, ARHGEF17, ARID1A, ARPC4, ARPIN, ASNS, ASPSCR1, ATG2B, ATP5F1A, ATP6V1A, ATP9B, ATXN2, ATXN2L, BAG3, BCAS3, BCL2L2, BCL9, BLM, BOLA2, BRAP, BSN, BUB1B, CACNA1A, CACNA1D, CACYBP, CAD, CALD1, CALM2, CAMK2G, CAMSAP1, CAP1, CAPZA1, CAPZB, CASP14, CASP4, CAST, CATSPERD, CBL, CCDC25, CCDC43, CCDC50, CCDC85C, CCT2, CCT4, CCT5, CCT6A, CCT8, CCZ1, CD2AP, CDA, CDC25B, CDC37, CDV3, CEP120, CEP170, CEP43, CEP97, CFL1, CHD4, CHMP2B, CHMP5, CHORDC1, CIAPIN1, CIP2A, CKAP5, CKS1B, CLASP2, CLIC1, CLINT1, CLMN, CLTC, CLUH, CNDP2, CNN2, CNN3, CNOT1, CNOT12, CNTLN, CNTNAP2, COMMD8, COPB1, COPG2, COPS7A, COPZ1, CORO1B, CORO1C, CPNE3, CPSF3, CRACD, CRK, CRKL, CRYBG2, CRYBG3, CSDE1, CSRP1, CSRP2, CSTB, CSTF2, CSTF2T, CTNNB1, CTNND1, CTPS1, CTSB, CTTN, CYLD, DBN1, DBNL, DCD, DCP1A, DCP1B, DCTN1, DDR1, DDX19A, DDX27, DDX39A, DDX3X, DDX5, DENND4C, DHRS2, DHX15, DHX29, DHX34, DHX9, DIAPH1, DICER1, DLG2, DLG5, DLGAP5, DMD, DNAJB1, DNAJC13, DNAJC2, DNAJC7, DNM1L, DNMBP, DNMT1, DOCK7, DOK1, DPYSL2, DPYSL3, DPYSL4, DSC1, DSG1, DSP, DST, DUT, DVL2, DVL3, DYNC1H1, DYNC1I2, DYNC1LI1, ECT2L, EDC4, EDF1, EEF1A1, EEF1A2, EEF1B2, EEF1D, EEF1G, EEF2, EFHD2, EHBP1, EHBP1L1, EIF2A, EIF2B2, EIF2S1, EIF3B, EIF3G, EIF4A1, EIF4B, EIF4E, EIF4ENIF1, EIF4G2, EIF4H, EIF5, EIF5A, EIF5B, ELAC2, ELF1, ELP4, EMC2, EMD, EMSY, ENAH, ENO1, ENTREP1, EPB41, EPHB2, EPRS1, EPS15L1, EPS8L2, ERBIN, ERC1, ERC2, ERCC6L, ESYT1, ETF1, EZR, FABP5, FAM107B, FAM114A1, FAM114A2, FAM120A, FAM161B, FAM171B, FAM50A, FAM91A1, FASN, FBXW5, FEN1, FHL1, FHOD1, FKBP4, FLNA, FLNB, FLNC, FN3KRP, FOXK1, FRMD5, FSCN1, FUBP1, FUBP3, FUS, FXR1, FXR2, G3BP1, G6PD, GAN, GAPDH, GART, GATAD2A, GCN1, GEMIN5, GGA3, GIGYF1, GIGYF2, GLMN, GLRX, GMPS, GNL2, GNPDA1, GOLGA6L2, GPN1, GPRC5B, GPRIN1, GSDME, GSPT1, GTF2A1, H1-0, H1-10, H1-2, H1-4, H2AC11, H2BC18, H3-4, H4C1, HAUS6, HBS1L, HCFC1, HDLBP, HELZ, HELZ2, HGS, HINT1, HIVEP1, HIVEP2, HK1, HLCS, HNRNPA1, HNRNPC, HNRNPD, HNRNPF, HNRNPH1, HNRNPH3, HNRNPK, HNRNPL, HNRNPM, HNRNPU, HS1BP3, HSP90AA1, HSP90AB1, HSPA1A, HSPA4, HSPA5, HSPA8, HSPB1, HSPD1, HSPH1, HUWE1, IFIT3, IFIT5, IFT74, IGBP1, IGF2BP2, INPP5F, INPPL1, IPO7, ISG15, IST1, ITPRID2, JMJD1C, JPT1, JUP, KALRN, KEAP1, KHDRBS1, KIAA1217, KIAA1671, KIF11, KIF13B, KIF5B, KLC1, KLF2, KNL1, KNTC1, KPRP, KRABD2, KRI1, KRT18, LARP1, LARS1, LASP1, LCP1, LDHA, LDHB, LGALS1, LIMA1, LIMCH1, LIMD1, LMNA, LPP, LRBA, LRPPRC, LRTM3, LSM14B, LUC7L3, LUZP1, LZIC, MACF1, MAD2L2, MAGEA4, MAGED2, MAOB, MAP1B, MAP3K20, MAP4, MAPT, MATR3, MB21D2, MCCC1, MCCC2, MCM3, MCM5, MCM6, MICAL3, MIS18A, MISP, MPRIP, MRE11, MRTFB, MSH2, MSH6, MSN, MSRB3, MTHFD1, MTHFD1L, MTR, MYH14, MYH6, MYH9, MYO18A, MYO6, MYO9B, N4BP1, N4BP2, NAA35, NACA, NANP, NAP1L1, NAP1L4, NASP, NAV1, NCAPG, NCAPH2, NCK1, NCKAP5L, NCOA7, NCOR2, NEK9, NES, NFAT5, NFATC1, NFKB1, NFKB2, NFKBIE, NMT1, NNMT, NOB1, NONO, NOXA1, NPEPPS, NPM1, NRBF2, NSF, NSFL1C, NT5C2, NUDC, NUDCD2, NUDCD3, NUDT5, NUMB, NUMBL, NUP214, NYNRIN, OBSCN, OGA, OR11H4, PA2G4, PABPC1, PABPC4, PAGE2, PAICS, PAIP1, PAK2, PALLD, PALM2AKAP2, PAPOLB, PARD3, PATL1, PBK, PC, PCBP1, PCBP2, PCCA, PCCB, PCM1, PCMT1, PCNA, PCNP, PDAP1, PDCD5, PDCD6IP, PDIA6, PDLIM4, PDLIM5, PDLIM7, PEA15, PEAK1, PES1, PEX5, PFDN2, PFDN5, PFDN6, PFKFB2, PFKL, PGAM1, PGRMC2, PHACTR4, PHF3, PHGDH, PHLDB1, PIH1D1, PINX1, PKM, PLEC, PLEKHA5, PLEKHG3, PLIN3, PLS3, PMS2, POGK, POGZ, PPFIBP1, PPIA, PPID, PPME1, PPP1R12A, PPP1R13L, PPP2R2A, PPP4R1, PPP5C, PRDX1, PRDX2, PRDX3, PRDX6, PRKDC, PRMT7, PRPSAP2, PRRC2A, PRRC2B, PRRC2C, PSMD1, PSMD2, PSMD4, PSMD8, PSME2, PTBP1, PTPN11, PTPN12, PTPN23, PUM1, R3HDM1, RAB11FIP5, RABGAP1, RACGAP1, RAI14, RAN, RANBP2, RANBP3, RANGAP1, RAPGEF6, RAPH1, RARS1, RBM39, RBMS2, RBMX, RCC2, RECQL, RIC8A, RIPK1, RNF19A, RNF214, ROCK1, ROCK2, RP9, RPAP3, RPL10, RPL11, RPL13, RPL14, RPL15, RPL17, RPL18, RPL18A, RPL23, RPL27, RPL27A, RPL29, RPL3, RPL31, RPL4, RPL6, RPL7A, RPL8, RPRD2, RPS15A, RPS2, RPS23, RPS24, RPS27, RPS3A, RPS6KA1, RPS8, RSF1, RTCB, RTN4, RUVBL1, RUVBL2, S100A11, S100A7, SAP30BP, SEC16A, SERBP1, SERPINB12, SF1, SF3B1, SF3B2, SFPQ, SH3BP5L, SH3GL1, SH3PXD2B, SH3RF1, SHC1, SKA3, SKP1, SLC25A3, SLC25A5, SLC6A11, SLK, SMAP1, SMAP2, SMARCAD1, SMARCC2, SMCR8, SMG7, SNAP29, SNRPA1, SNRPD1, SNX1, SNX2, SNX5, SPAG1, SRP68, SRSF11, SSH3, ST13, STAB1, STAG1, STAG2, STAM, STAM2, STAT1, STAT2, STAT3, STAU1, STIP1, STK38, STMN1, STRAP, SUB1, SUGP1, SUGP2, SUGT1, SUSD1, SWAP70, SYNCRIP, SYNE1, SYNJ2, SYNPO, TACC3, TAF7, TAGLN2, TANC1, TANGO6, TARDBP, TASOR, TBC1D15, TBC1D2B, TBC1D5, TBC1D8, TCP1, TDP2, TFCP2, TFE3, THOC2, THOC6, THRAP3, TIPRL, TJP1, TK1, TLN1, TMSB4X, TNRC6A, TNRC6B, TNS3, TOMM34, TOX4, TP53BP2, TPM3, TPR, TRIM25, TRIM56, TRIO, TRIP6, TRMT5, TTC1, TTC28, TTC4, TTC9C, TTF2, TTI1, TUBA1B, TUBA1C, TUBA3E, TUBB, TUBB2B, TUBB3, TUBB6, TUFM, TWF1, TWF2, TXN, TXNDC12, TXNDC5, TXNDC9, TXNL1, TXNRD1, U2AF2, UBA1, UBAP2, UBAP2L, UBC, UBE2L6, UBE2M, UBE2O, UBFD1, UBR4, UFD1, UNC45A, UQCRC1, URI1, USO1, USP10, USP14, USP15, USP24, USP28, USP5, USP54, UTRN, VARS1, VBP1, VCPIP1, VDAC2, VIM, VPS13C, WARS1, WASHC2C, WASHC4, WBP11, WDR33, WIPI1, WIPI2, WIZ, WNK1, WWOX, XIRP1, XPO5, XRN1, YARS1, YKT6, YTHDF1, YTHDF2, YWHAB, YWHAE, ZBTB21, ZBTB33, ZC3H4, ZC3H7A, ZC3HAV1, ZC3HAV1L, ZDBF2, ZFP91, ZFR, ZGRF1, ZHX3, ZMYM2, ZMYM4, ZNF114, ZNF185, ZNF532, ZNF638, ZNF844, ZYX

Column: mmc5.xlsx-FBXW8-Prey
Caption: Supplemental Table S5
Genes (447): AAK1, ABCF1, ACACA, ACACB, ACOT1, ADNP, AHCTF1, AHNAK, AHNAK2, AHSA1, ALDH3A2, ALMS1, ANKHD1, ANKHD1-EIF4EBP3, ANKRD17, ANLN, ANXA1, ANXA2, ARFGAP1, ARG1, ARHGAP23, ARID1A, ARPIN, ASAP1, ATXN2L, BAG3, BRIP1, CACNA1D, CACYBP, CALD1, CAP1, CCAR2, CCDC6, CCT2, CCT3, CCT4, CCT5, CCT6A, CCT7, CCT8, CCZ1, CD2AP, CEMIP2, CEP170, CFL1, CHAMP1, CHD4, CHD8, CHORDC1, CIAPIN1, CIP2A, CKAP5, CLINT1, CLTCL1, CNN2, COIL, COPB1, COPG2, COPZ1, CORO1B, CPSF3, CRK, CRKL, CROCC, CSDE1, CSNK1A1, CSTF2, CSTF2T, CTPS1, CTTN, DBNL, DCD, DCLK2, DCP1A, DCP1B, DDHD1, DDX3X, DDX4, DDX42, DDX5, DEK, DHX29, DHX9, DLG5, DLGAP5, DNAJB1, DNAJC7, DNM1L, DNMBP, DPYSL2, DPYSL3, DPYSL4, DRG2, DSG1, DSP, DUSP26, DVL3, ECD, ECT2L, EEF1A1, EEF1A2, EEF1D, EEF2, EFHD2, EIF2A, EIF2S1, EIF4A1, EIF4B, EIF4ENIF1, EIF4G2, EIF4H, EIF5, EIF5A, ELP4, ENO1, EPB41L1, EPRS1, EPS8L2, ERBIN, ERC1, ERCC6L, ESF1, ESYT1, EXOSC10, EZR, FABP5, FAM114A1, FAM120A, FAM171B, FAM50A, FAM91A1, FANCM, FASN, FBXW8, FHOD1, FKBP4, FLNA, FLNC, G6PD, GAPDH, GBP1, GCN1, GEMIN5, GGA1, GIGYF2, GLMN, GNL2, GSDME, GSPT1, GTF2A1, GTF2F2, H1-0, H1-2, H1-4, H2AC11, H2BC18, H3-4, H4C1, HAS1, HCFC1, HGS, HLCS, HNRNPA1, HNRNPD, HNRNPF, HNRNPH3, HNRNPK, HNRNPM, HSP90AA1, HSP90AB1, HSPA1A, HSPA5, HSPA8, HSPB1, HSPH1, IDH1, IFIT5, IFT172, IFT74, IGBP1, IPO7, IRAK1, JMJD1C, JPT1, JUP, KEAP1, KIAA1143, KIAA1217, KIF5B, KLC1, KNTC1, KPNA1, KPNA2, KPRP, KRT18, LARP1, LASP1, LDB2, LGALS1, LIMA1, LPIN1, LPIN2, LPP, LRRC37B, LSG1, LYPLA2, MAGED2, MAP4, MAP4K4, MAPK4, MARF1, MATR3, MAZ, MCCC1, METTL13, MFAP1, MISP, MKI67, MOV10L1, MPDZ, MRE11, MRTFB, MYH9, MYO1B, N4BP2, NAA10, NAA50, NACA, NACC1, NANP, NAP1L1, NAP1L4, NASP, NCAPH, NCOR2, NEB, NEDD8, NEK5, NEK9, NELFCD, NES, NF1, NNMT, NOB1, NONO, NPM1, NSFL1C, NUCLEOLIN, NUDC, NUDT5, NUMB, NUMBL, NUP214, ORC2, OSBPL9, PABPC1, PAGE2, PAICS, PALLD, PALM2AKAP2, PC, PCBP1, PCBP2, PCCA, PCNP, PDAP1, PDLIM4, PDLIM5, PEA15, PES1, PEX5, PFDN2, PFDN5, PFDN6, PFKFB2, PFN2, PGAM1, PGRMC2, PHAX, PIH1D1, PKM, PLEC, PLEKHA5, PLEKHS1, PLIN3, PLRG1, PNN, PNPLA6, POLA1, PPIA, PPID, PPP1R12A, PPP1R13L, PPP1R9B, PPP4R1, PRDX1, PRDX6, PREX1, PRPF8, PRPSAP2, PRRC2A, PRRC2C, PSMD1, PSMD12, PSMD2, PSMD4, PSMD8, PTPN11, PTPN23, PUF60, PXN, RAN, RANBP2, RANBP3, RANGAP1, RARS1, RBM11, RBM26, RBM27, RCC2, RPAP3, RPL14, RPL15, RPL18A, RPL24, RPL4, RPL6, RPS23, RPS3A, RPS6KA1, RPS8, RTCB, RTN4, RUVBL1, S100A10, S100Z, SAFB, SAP130, SAP30BP, SART1, SCRIB, SDAD1, SERBP1, SERPINB12, SF1, SF3B1, SF3B2, SFPQ, SH3KBP1, SH3PXD2B, SIN3B, SKIC2, SLAIN2, SLC4A1AP, SLK, SMAP1, SNAP23, SNAP29, SNW1, SNX1, SNX2, SON, SPTBN1, SRP68, SRSF11, STAT1, STAT3, STIP1, STK38, STMN1, STRAP, SUB1, SUGP1, SUGT1, SWAP70, TACC3, TAF7, TAGLN, TAGLN2, TANGO6, TBC1D15, TBC1D32, TBC1D8, TCP1, TDP2, TEKT5, THRAP3, TIPRL, TJP1, TLN1, TLN2, TMSB10, TNS2, TOX4, TPM3, TPR, TPX2, TRIM25, TRIO, TRIP6, TTC1, TTC9C, TTF2, TUBA1B, TUBA1C, TUBA3E, TUBB, TWF1, TWF2, TXNDC9, TXNL1, U2SURP, UBAP2, UBAP2L, UBC, UFD1, UNC45A, USO1, USP14, USP15, USP47, VBP1, VCPIP1, VIM, WARS1, WBP11, WDR43, WIPI2, WWOX, XRN1, XRN2, YAP1, YEATS2, YKT6, YLPM1, YWHAB, ZBTB11, ZBTB33, ZC3H12D, ZC3H14, ZFR, ZGRF1, ZMYM4, ZNF185, ZNF280C, ZNF644, ZYX

Column: mmc5.xlsx-FBXW8-PreyGene
Caption: Supplemental Table S5
Genes (446): AAK1, ABCF1, ACACA, ACACB, ACOT1, ADNP, AHCTF1, AHNAK, AHNAK2, AHSA1, ALDH3A2, ALMS1, ANKHD1, ANKRD17, ANLN, ANXA1, ANXA2, ARFGAP1, ARG1, ARHGAP23, ARID1A, ARPIN, ASAP1, ATXN2L, BAG3, BRIP1, CACNA1D, CACYBP, CALD1, CAP1, CCAR2, CCDC6, CCT2, CCT3, CCT4, CCT5, CCT6A, CCT7, CCT8, CCZ1, CD2AP, CEMIP2, CEP170, CFL1, CHAMP1, CHD4, CHD8, CHORDC1, CIAPIN1, CIP2A, CKAP5, CLINT1, CLTCL1, CNN2, COIL, COPB1, COPG2, COPZ1, CORO1B, CPSF3, CRK, CRKL, CROCC, CSDE1, CSNK1A1, CSTF2, CSTF2T, CTPS1, CTTN, DBNL, DCD, DCLK2, DCP1A, DCP1B, DDHD1, DDX3X, DDX4, DDX42, DDX5, DEK, DHX29, DHX9, DLG5, DLGAP5, DNAJB1, DNAJC7, DNM1L, DNMBP, DPYSL2, DPYSL3, DPYSL4, DRG2, DSG1, DSP, DUSP26, DVL3, ECD, ECT2L, EEF1A1, EEF1A2, EEF1D, EEF2, EFHD2, EIF2A, EIF2S1, EIF4A1, EIF4B, EIF4ENIF1, EIF4G2, EIF4H, EIF5, EIF5A, ELP4, ENO1, EPB41L1, EPRS1, EPS8L2, ERBIN, ERC1, ERCC6L, ESF1, ESYT1, EXOSC10, EZR, FABP5, FAM114A1, FAM120A, FAM171B, FAM50A, FAM91A1, FANCM, FASN, FBXW8, FHOD1, FKBP4, FLNA, FLNC, G6PD, GAPDH, GBP1, GCN1, GEMIN5, GGA1, GIGYF2, GLMN, GNL2, GSDME, GSPT1, GTF2A1, GTF2F2, H1-0, H1-2, H1-4, H2AC11, H2BC18, H3-4, H4C1, HAS1, HCFC1, HGS, HLCS, HNRNPA1, HNRNPD, HNRNPF, HNRNPH3, HNRNPK, HNRNPM, HSP90AA1, HSP90AB1, HSPA1A, HSPA5, HSPA8, HSPB1, HSPH1, IDH1, IFIT5, IFT172, IFT74, IGBP1, IPO7, IRAK1, JMJD1C, JPT1, JUP, KEAP1, KIAA1143, KIAA1217, KIF5B, KLC1, KNTC1, KPNA1, KPNA2, KPRP, KRT18, LARP1, LASP1, LDB2, LGALS1, LIMA1, LPIN1, LPIN2, LPP, LRRC37B, LSG1, LYPLA2, MAGED2, MAP4, MAP4K4, MAPK4, MARF1, MATR3, MAZ, MCCC1, METTL13, MFAP1, MISP, MKI67, MOV10L1, MPDZ, MRE11, MRTFB, MYH9, MYO1B, N4BP2, NAA10, NAA50, NACA, NACC1, NANP, NAP1L1, NAP1L4, NASP, NCAPH, NCOR2, NEB, NEDD8, NEK5, NEK9, NELFCD, NES, NF1, NNMT, NOB1, NONO, NPM1, NSFL1C, NUCLEOLIN, NUDC, NUDT5, NUMB, NUMBL, NUP214, ORC2, OSBPL9, PABPC1, PAGE2, PAICS, PALLD, PALM2AKAP2, PC, PCBP1, PCBP2, PCCA, PCNP, PDAP1, PDLIM4, PDLIM5, PEA15, PES1, PEX5, PFDN2, PFDN5, PFDN6, PFKFB2, PFN2, PGAM1, PGRMC2, PHAX, PIH1D1, PKM, PLEC, PLEKHA5, PLEKHS1, PLIN3, PLRG1, PNN, PNPLA6, POLA1, PPIA, PPID, PPP1R12A, PPP1R13L, PPP1R9B, PPP4R1, PRDX1, PRDX6, PREX1, PRPF8, PRPSAP2, PRRC2A, PRRC2C, PSMD1, PSMD12, PSMD2, PSMD4, PSMD8, PTPN11, PTPN23, PUF60, PXN, RAN, RANBP2, RANBP3, RANGAP1, RARS1, RBM11, RBM26, RBM27, RCC2, RPAP3, RPL14, RPL15, RPL18A, RPL24, RPL4, RPL6, RPS23, RPS3A, RPS6KA1, RPS8, RTCB, RTN4, RUVBL1, S100A10, S100Z, SAFB, SAP130, SAP30BP, SART1, SCRIB, SDAD1, SERBP1, SERPINB12, SF1, SF3B1, SF3B2, SFPQ, SH3KBP1, SH3PXD2B, SIN3B, SKIC2, SLAIN2, SLC4A1AP, SLK, SMAP1, SNAP23, SNAP29, SNW1, SNX1, SNX2, SON, SPTBN1, SRP68, SRSF11, STAT1, STAT3, STIP1, STK38, STMN1, STRAP, SUB1, SUGP1, SUGT1, SWAP70, TACC3, TAF7, TAGLN, TAGLN2, TANGO6, TBC1D15, TBC1D32, TBC1D8, TCP1, TDP2, TEKT5, THRAP3, TIPRL, TJP1, TLN1, TLN2, TMSB10, TNS2, TOX4, TPM3, TPR, TPX2, TRIM25, TRIO, TRIP6, TTC1, TTC9C, TTF2, TUBA1B, TUBA1C, TUBA3E, TUBB, TWF1, TWF2, TXNDC9, TXNL1, U2SURP, UBAP2, UBAP2L, UBC, UFD1, UNC45A, USO1, USP14, USP15, USP47, VBP1, VCPIP1, VIM, WARS1, WBP11, WDR43, WIPI2, WWOX, XRN1, XRN2, YAP1, YEATS2, YKT6, YLPM1, YWHAB, ZBTB11, ZBTB33, ZC3H12D, ZC3H14, ZFR, ZGRF1, ZMYM4, ZNF185, ZNF280C, ZNF644, ZYX

Column: mmc5.xlsx-GNB2-Prey
Caption: Supplemental Table S5
Genes (1460): AAK1, AAR2, AARS1, ABCA12, ABCC8, ABCD3, ABCF1, ABCF2, ABCF3, ABHD14B, ABI1, ACACA, ACACB, ACLY, ACOT1, ACOT9, ACTA1, ACTN1, ACTN4, ACTR2, ADAR, ADD1, ADD3, ADNP, ADSL, AFG2A, AFG3L2, AFTPH, AGFG1, AGPS, AHCYL1, AHNAK, AHNAK2, AHSA1, AIMP2, AIP, AK9, AKAP1, AKAP12, ALDH18A1, ALDH1B1, ALDH3A2, ALG13, ALMS1, ALYREF, AMIGO2, AMPD2, ANAPC4, ANK2, ANKHD1, ANKHD1-EIF4EBP3, ANKRD17, ANKRD28, ANKRD40, ANKRD50, ANKRD52, ANKS1A, ANLN, ANXA1, ANXA2, AP3B1, AP3D1, APBB1, APBB2, APC, ARAF, ARAP3, ARCN1, ARF3, ARFGAP1, ARFGAP2, ARFGAP3, ARFGEF1, ARFGEF2, ARFGEF3, ARHGAP1, ARHGAP12, ARHGAP21, ARHGAP29, ARHGAP32, ARHGAP5, ARHGDIA, ARHGEF10, ARHGEF16, ARHGEF18, ARHGEF2, ARHGEF28, ARHGEF40, ARID1A, ARL6IP4, ARPIN, ARVCF, ASAP1, ASCC3, ASNS, ASNSD1, ATG2A, ATG2B, ATG3, ATP1A1, ATP5F1A, ATP5F1B, ATP5F1C, ATP6V1A, ATXN2, ATXN2L, BAG2, BAG3, BAIAP2, BAIAP2L1, BAZ1A, BAZ1B, BCAR1, BCAR3, BCAS3, BCCIP, BCL2L2, BICD2, BIRC6, BOD1L1, BOLA2, BRAP, BRD4, BRIP1, BTF3, BUB1B, CACYBP, CAD, CALD1, CAMK2G, CAMK4, CAMSAP1, CAMSAP2, CAND1, CAP1, CAPN1, CAPZA1, CAPZB, CARD10, CARMIL1, CARMIL2, CARS1, CASD1, CAST, CBL, CC2D1A, CCAR2, CCDC124, CCDC25, CCDC43, CCDC47, CCDC50, CCDC6, CCDC85C, CCDC88A, CCN1, CCNB1, CCNT1, CCSER2, CCT2, CCT3, CCT4, CCT5, CCT6A, CCT7, CCT8, CCZ1, CD2AP, CD44, CDA, CDC23, CDC27, CDC37, CDK1, CDK2, CDK4, CDKAL1, CDKL3, CDR2L, CDV3, CELF1, CELF2, CEMIP2, CEP131, CEP170, CEP170B, CEP192, CEP43, CEP44, CEP85, CEP97, CFL1, CGN, CHAMP1, CHD4, CHD6, CHD8, CHD9, CHERP, CHMP2B, CHMP4B, CHMP5, CHMP7, CHORDC1, CHTF18, CIAPIN1, CIC, CIP2A, CIT, CKAP5, CLASP1, CLIC1, CLINT1, CLMN, CLTC, CLUH, CNN2, CNN3, CNOT1, CNOT12, COG1, COG3, COIL, COL20A1, COMMD8, COPA, COPB1, COPB2, COPG1, COPG2, COPS3, COPZ1, CORO1B, CORO1C, CORO7-PAM16, CPNE3, CPSF2, CPSF3, CPSF6, CRACD, CRK, CRKL, CRLF1, CRNKL1, CRYBG3, CSDE1, CSE1L, CSRP1, CSTB, CSTF2, CSTF2T, CTIF, CTNNA1, CTNND1, CTNND2, CTPS1, CTSB, CTTN, CTTNBP2NL, CUEDC2, CUL4A, CYB5A, CYFIP1, CYLD, DARS1, DBN1, DBNL, DCAF1, DCD, DCP1A, DCP1B, DCTN1, DCTN2, DCTN4, DDX1, DDX11, DDX18, DDX19A, DDX21, DDX39A, DDX3X, DDX42, DDX43, DDX47, DDX5, DDX6, DENND4C, DEPDC1B, DFFA, DHRS2, DHX15, DHX16, DHX29, DHX30, DHX36, DHX37, DHX9, DIAPH1, DIAPH3, DIDO1, DIS3, DLD, DLG1, DLG5, DLGAP5, DNAAF2, DNAJA1, DNAJB1, DNAJC13, DNAJC7, DNHD1, DNM1L, DNM2, DNMBP, DNMT1, DOCK6, DOCK7, DOK1, DPYSL2, DPYSL3, DPYSL4, DRG2, DSG1, DSG2, DSP, DST, DTX3L, DUS2, DVL1, DVL2, DVL3, DYNC1H1, DYNC1I2, DYNC1LI1, DYNLL1, ECD, ECPAS, EDC3, EDC4, EDF1, EEF1A1, EEF1A2, EEF1D, EEF1G, EEF2, EEF2K, EFHD2, EFTUD2, EGFR, EHBP1, EHBP1L1, EHD1, EIF2A, EIF2AK4, EIF2B2, EIF2B4, EIF2S1, EIF3A, EIF3B, EIF3D, EIF3F, EIF3G, EIF3J, EIF3M, EIF4A1, EIF4B, EIF4E, EIF4ENIF1, EIF4G2, EIF4G3, EIF4H, EIF5, EIF5A, EIF5B, ELFN1, ELFN2, ELP2, ELP4, EMD, EMSY, ENAH, ENO1, ENSA, EP400, EPB41, EPB41L1, EPB41L5, EPG5, EPHA2, EPPK1, EPRS1, EPS15, EPS15L1, EPS8L2, ERAL1, ERBIN, ERC1, ERC2, ERCC5, ERCC6L, ESYT1, ETF1, EXOC3, EXOC4, EXOC5, EXOSC10, EZR, FAM114A1, FAM114A2, FAM120A, FAM171A1, FAM171B, FAM91A1, FARSA, FARSB, FASN, FASTKD2, FASTKD5, FAT1, FAU, FBL, FBXO30, FDXR, FEN1, FERMT2, FHL1, FHOD1, FKBP15, FKBP3, FKBP4, FLNA, FLNB, FLNC, FMNL1, FOXK1, FRYL, FSCN1, FUBP1, FUBP3, FUS, FXR1, G3BP1, G6PD, GAK, GAPDH, GAPVD1, GART, GBF1, GCC2, GCHFR, GCN1, GEMIN5, GGA1, GGA3, GIGYF1, GIGYF2, GIPC1, GLMN, GMPS, GNAT1, GNB2, GNG12, GNL2, GOLGA2, GORASP2, GPHN, GPRIN1, GRK2, GSDMD, GSDME, GSE1, GSPT1, GSTCD, GTF2E2, GTF2F1, GTF2F2, GTF2I, GTF3C4, GTF3C5, GYG1, H1-0, H1-2, H1-4, H2AC18, H3-4, H4C1, HACD3, HACL2, HADHB, HAS1, HAT1, HAUS6, HBS1L, HCFC1, HDAC1, HDAC2, HDAC5, HDAC9, HDLBP, HEATR5A, HEATR5B, HEATR6, HELZ, HGS, HINT1, HIP1R, HIVEP2, HK1, HLCS, HLTF, HMMR, HNRNPA0, HNRNPA1, HNRNPA2B1, HNRNPA3, HNRNPD, HNRNPF, HNRNPH2, HNRNPK, HNRNPL, HNRNPM, HNRNPR, HNRNPU, HP1BP3, HS1BP3, HSDL2, HSP90AA1, HSP90AB1, HSPA1A, HSPA4, HSPA5, HSPA6, HSPA8, HSPB1, HSPD1, HSPH1, HUWE1, IARS1, IARS2, IBTK, IDH1, IFI16, IFIT5, IFT74, IGBP1, IGF2BP2, ILF3, ILK, INF2, INPP5F, INPPL1, INTS9, IPO4, IPO7, IPO8, IPO9, IQGAP1, IRAK1, IST1, ITGB1, ITPRID2, ITSN2, JMJD1C, JPT1, JUP, KANK2, KARS1, KATNA1, KDM3B, KEAP1, KHSRP, KIAA1143, KIAA1217, KIAA1671, KIDINS220, KIF11, KIF13A, KIF13B, KIF14, KIF15, KIF16B, KIF1B, KIF2C, KIF5B, KIFBP, KIRREL1, KLC1, KLC2, KMT2A, KNL1, KNSTRN, KNTC1, KPNA2, KPNB1, KRT18, KTN1, L2HGDH, LAMB2, LARP1, LARP4, LARS1, LAS1L, LASP1, LAT2, LBR, LCP1, LDHA, LDHB, LENG8, LGALS1, LIMA1, LIMCH1, LIMD1, LINGO4, LLGL1, LMNA, LPIN1, LPIN2, LPIN3, LPP, LRBA, LRPPRC, LRRC40, LRRC49, LRRC59, LRRC7, LRRFIP1, LSG1, LSM14B, LSR, LTN1, LUZP1, LYPLA2, LZIC, LZTFL1, MACF1, MAGEA4, MAGEB2, MAGED1, MAGED2, MAGI1, MAP1A, MAP1B, MAP1S, MAP2, MAP2K2, MAP2K3, MAP3K20, MAP4, MAP4K4, MAP4K5, MAP7D3, MAPKAP1, MAPT, MARF1, MARK2, MAST4, MATR3, MAVS, MB21D2, MBOAT7, MCAM, MCCC1, MCCC2, MCM3, MCM3AP, MCM4, MCM5, MCM6, MCM7, MEPCE, MGA, MIA3, MICAL3, MICALL1, MISP, MKI67, MLH1, MLLT11, MMS19, MOCS2, MORC2, MOV10, MPRIP, MRE11, MRTFB, MSH2, MSH6, MSN, MSRB3, MSTO1, MTCL2, MTHFD1, MTHFD1L, MTMR6, MTR, MUC16, MYBBP1A, MYH14, MYH7B, MYH9, MYL6, MYLK, MYO18A, MYO19, MYO1B, MYO1C, MYO5A, MYO5C, MYO6, MYO9B, MYOF, N4BP1, N4BP2, NAA30, NAA50, NACA, NACC1, NAMPT, NANP, NAP1L1, NAP1L4, NASP, NAT10, NBAS, NCAPD2, NCAPG, NCAPH, NCK1, NCKAP5L, NCOR1, NCOR2, NDC80, NDRG1, NECTIN2, NEDD1, NEDD4L, NEDD8, NEK9, NELFCD, NELFE, NES, NEXN, NF1, NF2, NFAT5, NFKB1, NFKB2, NFKBIE, NHLRC2, NHSL3, NIBAN2, NIPBL, NME2, NMT1, NNMT, NOB1, NOC2L, NOL10, NOL6, NOL9, NONO, NOP56, NOP58, NOS1, NOSIP, NPEPPS, NPLOC4, NPM1, NR3C1, NRBF2, NRBP1, NSF, NSFL1C, NSUN2, NUCLEOLIN, NUDC, NUDCD1, NUDCD2, NUDCD3, NUDT2, NUDT5, NUF2, NUFIP2, NUMA1, NUMB, NUMBL, NUP133, NUP160, NUP188, NUP205, NUP214, NUP50, NUP62, NUP88, NUP93, NUP98, NYNRIN, OASL, OAT, OCIAD1, OFD1, OGA, OGT, OLA1, OPTN, ORC2, OSBPL11, OSBPL8, OTUD4, OXSR1, PA2G4, PABPC1, PABPC4, PAGE2, PAICS, PAIP1, PAK2, PALD1, PALLD, PALM, PALM2AKAP2, PALS1, PAPOLA, PARD3, PARG, PARP1, PARP12, PASK, PATJ, PATL1, PBK, PC, PCBP1, PCCA, PCCB, PCID2, PCK2, PCLO, PCM1, PCMT1, PCNA, PCNP, PCNT, PDAP1, PDCD4, PDCD5, PDCD6IP, PDCL, PDCL3, PDIA6, PDLIM4, PDLIM5, PDLIM7, PDRG1, PDS5A, PDS5B, PDZRN3, PEA15, PEAK1, PELO, PES1, PEX5, PFAS, PFDN1, PFDN2, PFDN4, PFDN5, PFDN6, PFKFB2, PFKL, PFKM, PFKP, PGAM1, PGRMC2, PHACTR4, PHAX, PHB1, PHB2, PHGDH, PHKA1, PHLDB1, PICALM, PIH1D1, PIK3AP1, PIK3C2A, PIK3CA, PIK3R4, PINX1, PIP4K2A, PIP4K2C, PKM, PKN2, PKP2, PLA2G4A, PLAA, PLEC, PLEK2, PLEKHA1, PLEKHA5, PLEKHG3, PLEKHO2, PLIN3, PLPBP, PLS1, PLS3, PMS2, PNN, PNPLA6, POLD1, POLR1E, POLR2A, POLR2B, POLRMT, PPFIBP1, PPIA, PPID, PPIP5K1, PPIP5K2, PPME1, PPP1CA, PPP1R12A, PPP1R13L, PPP1R18, PPP1R37, PPP1R9B, PPP2R2A, PPP2R3A, PPP2R5D, PPP3CA, PPP4R1, PPP5C, PPP6R1, PPP6R2, PPP6R3, PRDX1, PRDX2, PRDX3, PRDX6, PREX1, PRKAA1, PRKAB1, PRKAR2A, PRKDC, PRMT7, PRMT9, PRORP, PRPF3, PRPF31, PRPF40A, PRPF8, PRPS1, PRR5-ARHGAP8, PRRC1, PRRC2A, PRRC2B, PRRC2C, PRUNE1, PSMA4, PSMC2, PSMC3, PSMC5, PSMC6, PSMD1, PSMD12, PSMD2, PSMD3, PSMD4, PSMD8, PSME2, PTBP1, PTK2, PTPN1, PTPN11, PTPN12, PTPN13, PTPN23, PUF60, PUM2, PUS7, PYCR1, PYCR2, PYCR3, PYGB, PYGL, PYM1, R3HCC1L, R3HDM1, R3HDM2, RAB11FIP1, RAB11FIP5, RAB3GAP2, RAB3IL1, RABL6, RACK1, RAI14, RAN, RANBP1, RANBP2, RANBP3, RANGAP1, RAPGEF6, RAPH1, RARS1, RASSF5, RBBP7, RBM10, RBM11, RBM19, RBM25, RBM27, RBM39, RBMS1, RBMS2, RBMX, RC3H1, RC3H2, RCC2, RDX, RELA, RELL1, REPS1, RFC1, RFC2, RFC4, RFC5, RGPD3, RHOT2, RIC8A, RICTOR, RIF1, RIN1, RIPK1, RIPK2, RNF213, RNF214, RNF40, ROBO1, ROCK1, ROCK2, RPAP1, RPAP3, RPL10, RPL13, RPL14, RPL15, RPL17, RPL18, RPL18A, RPL19, RPL21, RPL22, RPL23, RPL24, RPL27, RPL27A, RPL3, RPL36AL, RPL4, RPL5, RPL6, RPL7, RPL7A, RPL8, RPL9, RPLP2, RPN1, RPN2, RPRD2, RPS11, RPS14, RPS15A, RPS2, RPS23, RPS24, RPS26, RPS3, RPS3A, RPS4X, RPS6, RPS6KA1, RPS6KC1, RPS7, RPS8, RPS9, RRBP1, RRM2, RSL1D1, RTCB, RTN3, RTN4, RUFY1, RUNX2, RUVBL1, RYR3, S100A11, S100A8, SACK1H, SAMHD1, SAP130, SAP30BP, SART1, SCFD1, SCYL1, SCYL2, SCYL3, SEC16A, SEC23IP, SEC24B, SEC31A, SEC61A1, SEH1L, SERBP1, SERPINB12, SETD2, SF1, SF3A1, SF3B1, SF3B2, SF3B3, SFPQ, SH3BP1, SH3BP5L, SH3GL1, SH3KBP1, SH3PXD2B, SH3RF1, SHC1, SHROOM1, SHROOM2, SHTN1, SIN3B, SIPA1, SIPA1L1, SKA3, SLAIN2, SLC12A4, SLC16A1, SLC1A5, SLC25A1, SLC25A10, SLC25A13, SLC25A3, SLC25A5, SLC25A6, SLC3A2, SLC4A7, SLC6A8, SLK, SLTM, SMAP1, SMAP2, SMARCA5, SMARCAD1, SMARCC1, SMARCE1, SMC2, SMC4, SMCHD1, SMCR8, SMG1, SMG7, SMG8, SMG9, SMPD4, SNAP23, SNAP29, SND1, SNRNP200, SNRPA1, SNRPB, SNRPD1, SNRPD3, SNW1, SNX1, SNX2, SNX4, SNX5, SNX6, SNX8, SNX9, SORBS1, SOX9, SP100, SP140L, SPAG1, SPAG5, SPECC1, SPECC1L, SPEF2, SPEG, SPTAN1, SPTBN1, SQSTM1, SRBD1, SRGAP2, SRP14, SRP54, SRP68, SRP72, SRPRA, SRSF11, SRSF3, SSH1, SSH3, SSR4, ST13, STAG1, STAM, STAM2, STAMBP, STAT1, STAT2, STAT3, STAT6, STAU1, STAU2, STBD1, STEAP3, STIP1, STK38, STMN1, STRAP, STRIP1, STRN, STT3B, STX5, SUB1, SUCLG1, SUGP1, SUGP2, SUGT1, SURF4, SWAP70, SYAP1, SYMPK, SYNCRIP, SYNE1, SYNE2, SYNJ1, SYNJ2, SYNPO, SYNRG, SZRD1, SZT2, TAB2, TACC1, TACC3, TAF1, TAF6, TAF7, TAGLN, TAGLN2, TANC1, TANC2, TANGO6, TANK, TARBP1, TARDBP, TARS1, TASOR, TBC1D1, TBC1D15, TBC1D2, TBC1D2B, TBC1D5, TBC1D8, TBCB, TBCE, TBCEL, TBK1, TCERG1, TCHP, TCOF1, TCP1, TDRD15, TDRD3, TEX10, TEX2, TFB1M, TFCP2, TFE3, TFIP11, THADA, THOC2, THRAP3, THUMPD3, TIGAR, TIPRL, TJP1, TJP2, TK1, TKT, TLE3, TLN1, TMEM33, TMOD3, TMPO, TMSB10, TMSB4X, TNIP1, TNPO1, TNRC6A, TNS1, TNS3, TOM1, TOMM34, TOR1AIP1, TOX4, TP53BP1, TP53BP2, TP53I11, TPD52, TPD52L2, TPM3, TPR, TPX2, TRAP1, TRIM25, TRIM28, TRIM56, TRIML2, TRIO, TRIP13, TRIP6, TRMT10C, TRMT5, TRPM2, TSC1, TSNAX, TSR1, TTC1, TTC28, TTC4, TTC9C, TTF2, TTI1, TTN, TUBA1B, TUBA1C, TUBA3E, TUBB, TUBB3, TUBB4B, TUBB6, TUBB8, TUBG1, TUBGCP2, TUBGCP3, TUFM, TWF1, TWF2, TXN, TXNDC12, TXNDC5, TXNDC9, TXNL1, TXNRD1, UBA1, UBA6, UBAP1, UBAP2, UBC, UBE2D3, UBE2M, UBE2O, UBE2V1, UBP1, UBR4, UFD1, UGDH, UNC13D, UNC45A, UPF1, UPF2, UPP1, UQCRC2, URI1, USO1, USP10, USP14, USP15, USP16, USP24, USP28, USP32, USP47, USP5, USP54, USP7, UTRN, VAPB, VARS1, VASP, VBP1, VCL, VCPIP1, VDAC2, VDAC3, VIM, VPS13C, VPS16, VPS25, VPS33A, VPS33B, VPS50, VPS8, VRK2, VWDE, WAPL, WARS1, WASF2, WASHC2C, WBP11, WDR33, WDR44, WDR70, WIPI1, WIPI2, WNK1, WNK2, WWOX, XIAP, XIRP1, XPO1, XPO7, XRN1, YAP1, YARS1, YBX1, YEATS2, YKT6, YTHDC2, YTHDF1, YTHDF2, YWHAB, YWHAZ, ZBTB33, ZC2HC1A, ZC3H11A, ZC3H15, ZC3H18, ZC3H7A, ZC3H7B, ZC3HAV1, ZDHHC5, ZFR, ZFYVE1, ZFYVE16, ZGRF1, ZHX3, ZMYM4, ZNF185, ZNF281, ZNF568, ZNF598, ZNF638, ZW10, ZXDB, ZYX
